Gene lists read by software from the paper's tables and supplementary files (Rummagene). Names were converted to human gene symbols, whatever the organism studied; row order is not kept.

Genes (1339): IQCC, DDN, ATAT1, APOM, DCAF4L1, PTGES, AP4B1, TTC34, PODXL2, ISYNA1, DTL, DNAH14, DDR2, RFPL1, KLHL17, PSMC3IP, PALM, CABP7, GNG7, TVP23A, ANTXR1, SNED1, HAP1, CRABP2, ZNF565, HAUS7, MEX3B, SPDEF, ZNRF3, GPRASP3, ELMO3, TNK1, EFR3B, GNB5, RAVER2, QTGAL, MAGEH1, ZNF792, PLSCR2, PRB3, MAP1LC3C, CENPI, EBPL, MKRN3, PGLYRP1, UNC13A, ERP27, SNAI3, DRC5, EXD3, FGF10, PADI3, MRGPRX3, GRIN2B, WNT5A, CHST9, HES7, SLC16A9, FLRT2, FAXC, DNAAF1, HAS2, SLC25A27, PTPN7, CATSPER2, CLDN11, ACSS3, SEPTIN1, P3H2, NUDT17, VLDLR, DCN, GPR82, PSRC1, FDCSP, KIF18B, SAP25, WDR17, KEL, LTBP2, GRIN2A, JAG2, MEST, NKD1, COL23A1, LAG3, GARIN1A, TRMT9B, EBF1, LEAP2, KCNH3, PHEX, PRG4, OAZ3, RAB33A, TSPAN5, BCL7A, LNP1, PRELID2, EGLN3, B3GNT8, CEBPE, SLC16A14, CARD14, AJAP1, IFIT3, TLE2, IL17D, DUSP12, CLCA1, CHCHD1, ZNF860, ZNF345, PPP1R35, GPR39, WNT5B, ZWINT, ZBTB16, RAB3A, EID3, RNASE10, MAGEF1, LOXHD1, ERICH3, STX1A, H2BC9, AMDHD1, AWAT2, MTARC1, RSPH1, CFAP97D1, C4orf46, RAMP1, VASH2, ZNF211, KMT5C, RTP4, AP1M2, SHANK3, UQCRHL, TMPRSS11F, PCDHGC3, ECE2, SERPINE3, ATP6V1G2, C1orf50, TMEM253, SLC2A12, AKAP3, SLC6A7, SSTR3, HSPE1-MOB4, KCTD1, CRLF2, SEMG1, SUSD3, ZSCAN2, STEAP2, HAS1, DPCD, ADGRG1, SPIN2B, FERMT2, PLCB1, AZGP1, B3GNT6, ZDHHC11, TULP3, ULBP1, CRX, FAM167A, SKOR2, ST6GALNAC3, PAPLN, FAM110D, PPIL6, CNTD1, RIMS3, ASF1B, SPATA31D1, TNFSF10, SIGLEC8, DPYSL3, SMYD3, C3orf18, TOGARAM2, SERINC4, CA4, ZNF620, HESX1, CIMIP2A, NBL1, ATAD3C, ORM1, ZNF671, FHDC1, CCDC112, TBC1D19, STMND1, CSF3, GSDMC, KLK12, LAPTM4B, RAD9A, ARHGEF16, H3C13, CAPN8, MMP7, AP4M1, OXSM, DACH1, SLCO5A1, SLC22A16, TAGAP, CRIPTO, RORC, AFAP1L2, ALG6, CTRC, PSMG3, OLFM4, CDA, RASL11A, ALG10, ABCB4, PDE6A, SLC26A4, TBX19, TUSC1, USP35, PTGDR2, KCNS1, ADRA2B, RAB3B, GKAP1, IQCK, GFI1, ZNF738, HCAR1, ESRP2, CAMK1, NUTM2D, LRTM3, AJM1, TPSB2, C8orf88, FREM2, RPGRIP1, HSD11B1L, OLIG1, KLK11, CPA3, SERPINI2, CEMP1, FAM161A, TSPAN9, MCRIP2, MRPL22, CDHR3, IGLON5, CST1, CFAP58, BEND7, CISD1, IL5RA, FOXQ1, PADI4, DIRAS1, UQCC5, SEC14L2, TBC1D3B, RP1, GATM, SLC22A13, ADA, EPOR, BAIAP3, ADAM22, ZNF749, S1PR3, PCBP3, LILRA4, POLG2, PBX1, FAM25A, PKP3, NT5E, SYTL5, ZBTB32, RNF150, ZNF169, POU2AF1, LSMEM2, NWD1, GLIPR1L2, DAAM2, SKA3, RNF207, CAPN9, SNRNP35, CRYAB, C12orf75, C10orf105, PMCH, CBR3, TIAM2, SPTB, C1QTNF7, GDA, CBLN3, RHPN1, HOATZ, DND1, BCS1L, LIN28A, LANCL3, NTS, POMC, SOX15, MUC3A, SYCP2, DIPK1A, PLD6, FANCB, TESPA1, H4C15, IRX3, ANKS6, SAMD15, MTFR2, EPCIP, PLEK2, ASB2, MYH10, TMEM79, CFAP73, RAB36, MMP8, NPIPB8, ARSK, UTS2, FAT2, KPRP, GNA14, DEFA3, CBARP, DEFA1B, SHOX2, CBY1, STOX1, SLC26A9, AXIN2, MACROD2, SLC25A15, KRT24, AOC1, BPI, NOTCH3, SAXO4, ATP5MGL, ENTPD3, DPAGT1, PKD1L1, CACNG8, UPB1, NUP210L, CD177, LRTOMT, WDR31, TNFSF4, ANKDD1A, FKBP7, DAW1, CLEC17A, IFIT1, TMEM156, OXER1, KLHL13, PCDHA4, DNAH2, WDR5B, BTNL3, GOLGA8K, B4GALNT2, DSEL, ZFPM1, KCNK15, CHRFAM7A, CRIP2, SEPTIN5, RAX2, ORM2, CEP76, SPRR2F, SRRM5, WNT2B, SYNPO2L, RAPGEFL1, C4BPA, TSLIG3C, SYBU, KIF18A, POLR3G, H3C4, TPBG, LRP5, IFIT5, SNAI2, CES4A, GATA2, CREB3L4, S1PR1, MAGIX, MUC12, ZNF385D, KIAA0319, POLR2I, SIAE, CCDC17, ACSBG1, ALDOC, DPEP3, TMEM121B, EPCAM, KCNIP2, SLC3A1, PTER, KLK13, TLDC2, KCNK7, C1QTNF1, RTN4R, EFCAB7, SAMD14, PKP1, ID1, RBM44, BTNL8, EPHB4, SUMO4, SGPP2, IDI2, TOE1, UCK2, TAFA2, MMEL1, ZBED8, FSTL4, TMEM169, KDR, MROH8, CCNB3, TIGD3, SEMA6D, RHBDL2, RGS22, RASSF9, INHBB, SERPINI1, SERPINB11, HGF, ZNF596, TESC, GPR42, BPIFA1, PLK1, DEPP1, KPTN, PPP1R14A, PDZD7, LIMD2, CNNM1, VSTM4, C16orf46, EXOSC8, XXYLT1, NCALD, NUBPL, B4GALNT3, ERMN, SAPCD2, PRR19, BMX, CD300LD, IL22RA1, GP5, CLDN22, ALDH3B2, PHKG1, NEIL3, KCNJ2, MELK, ABCA4, FBXL6, SLC25A17, POU5F2, SMARCD3, EPN3, DNM3, LRRC70, CDC50B, ITGAD, TNFSF11, TMC4, TBC1D3F, LIN52, MCF2L2, LRRN1, MAFA, HMGA2, TXNDC2, ARHGEF4, ZNF461, FBXW10, ZNF665, YAE1, FAM209A, TP53INP1, TREH, VSTM1, ZNF48, RNF215, DOC2A, ZNF704, ITGA11, NME7, DTYMK, RGL4, RGMA, FLACC1, FCRL4, B3GNT9, LTF, SVOP, AKAP6, SLC35F2, ADCY4, GPR4, SMIM8, GPR15, HES6, TTC39A, EFCAB10, C20orf96, SVIP, HBB, PORCN, FBXL8, AMN1, PRSS36, SFXN5, PAIP2B, SYNE1, SEMA3E, KCNH2, CFAP119, CDKN1C, CLC, HACD1, SIX2, NEIL1, SAXO2, LHX4, BAALC, GPX7, IMMP2L, SPRN, GCNT4, ALDH1L2, ANKRD39, MXRA5, CAPN12, MYLK3, RSKR, IL5, RRAD, MEIS2, RBP7, FAM222A, VCF2, CPNE5, SLC60A1, DMTN, PPM1N, ATP2A3, NPIPB6, TNNT3, MPO, CFAP300, PACRGL, PCDH7, ZNF256, TMEM44, TMEM37, NCAM1, CA11, SAMD10, RGS16, SHROOM4, GAR1, CUBN, OSCP1, PCDHA10, TBC1D3D, EGFR, MAP1B, PCDH9, TLR9, ADPRHL1, MID1, ZNF750, TPST1, ALX3, ATP2C2, GPRC5B, SLC35F1, GNLY, MASP2, MTFP1, DHRS11, ZNF763, IFIT2, FBXL22, GALNT14, SH3RF2, AK4, AP1S3, HROB, PHF24, PDE2A, KCP, TEKT1, ZNF703, TIGIT, ARG1, C6orf163, C10orf88, TIMM29, FAXDC2, WDR38, ZNF771, CEACAM16, ODAD2, MMP24, CDT1, FKBP11, S100A2, VCPKMT, CITED4, SPINK7, AMY1C, BRICD5, TRPC1, TBC1D3G, ESPL1, KLC3, CCDC154, PKMYT1, TBC1D3I, MIGA2, PROK1, SLC30A4, MARK1, C12orf76, CDIN1, CMTM2, ATG4D, CLTCL1, SLC16A13, WDR35, GPHRB, TRMU, SOX21, NFKBIZ, AMOT, C11orf96, RAB3C, SRGAP3, OGFOD2, CMBL, PKD2L2, PARPBP, PLCB4, SCGB3A2, CHL1, CD19, ZNF556, DDIT4L, CCDC122, GPSM1, NUTM2B, MSRB3, KCNH4, TIMP3, C4orf36, FGFBP1, GRB7, YPEL1, ECHDC2, ABCC2, ZNF821, THAP9, TRIM9, NAV3, CCNA1, TTLL11, P2RY2, COL5A3, PCDHGB6, SBSN, PEBP4, ARMCX4, CSGALNACT1, NEFM, AAMDC, EML6, DKK2, ABCB9, HDC, FRAS1, MTCL1, HPN, RTKN2, ROPN1L, FXYD3, CCL15, H4C13, GAPT, CACNA1D, GHRL, ZDHHC23, NR2F2, TCEANC, KRT14, ID4, PRR4, GATA1, ACSM5, EFHC2, PHYHD1, KIF15, NME8, NHLRC1, NRG1, BBS1, CXCR5, AMIGO3, CYP2U1, PRR3, ZNF19, KLLN, NFIB, ULBP2, TMOD1, NAALADL1, TMPRSS13, CFAP45, U2AF1L4, MCAT, TMEM143, PCDHGB2, HDAC11, ARG2, TMEM81, MSMP, EFCAB8, CCSER1, ARHGAP11B, EDNRB, TFF3, RASAL3, TOX, PROM1, ADAM28, BOLA2, DACT1, PCSK6, ACTR3C, CHIT1, POU5F1, E2F1, CHRNA1, MYO15B, CALB1, BEGAIN, GLIS2, CERCAM, C1orf115, CC2D2B, SEMA3B, PTPRZ1, ALKBH6, SDHAF3, FUT7, SLC24A5, TSKS, PCDHGA6, LONRF2, USP43, GRIP2, PITPNM2, LMCD1, ADARB1, ALDH1L1, ZNF726, AZU1, GPR37L1, UCP3, FUZ, GPR174, C8A, EMILIN1, CHAC2, HJURP, PVALB, CDHR4, FAM43A, RAD51, PAWR, GTPBP3, RNASE9, TMEM163, CLEC1B, LGALS9B, IL33R, MATN1, KIT, CCT6B, ETV3L, BMPR1B, CYP4F2, ANGPT1, DLEC1, RND1, HBA1, CD300LB, MT1F, KIAA1614, TRPT1, DNASE1L3, PRSS33, C2orf76, SLC12A8, STK32A, TRH, KLHL3, SPTBN4, NLGN3, LRRC2, NRL, GDF9, ACER2, PIGF, VGF, GFI1B, IFT80, FAM209B, GRAMD1C, FAM184B, TMEM200A, MC1R, XIRP1, SLC6A4, IGF2, GSDMA, CCL13, ADD2, COL7A1, ATXN7L2, AIPL1, NEMP2, RTL8A, MUC15, ANKRD18A, H4C3, BEND3, ATG10, ANG, SPATA18, ARHGEF26, SLAMF9, GSTM3, SARDH, RECQL4, PLCXD2, SAMD11, ACP3, FSD2, GREM1, RAB40A, LRRC24, MEI1, DNMT3B, LYSMD1, SCX, DNAAF19, C1orf56, RORB, GIPR, DOK6, NLE1, CD34, ZNF233, PRRT3, LYVE1, MARVELD2, RSAD2, RHOD, HOXA1, LRRC39, STMN3, PIP4P2, CCR3, PTGIR, TOM1L1, SULT1A4, ANKRD33B, MN1, VAMP1, ARC, CENATAC, LRP2BP, NAALADL2, LRRC10B, SCN8A, BCL2L14, TBKBP1, STARD5, MINAR2, CFAP47, MAD2L1, AK7, GTSE1, HYLS1, CASKIN1, CARD19, DOC2B, CR1L, ZNF300, CYP4F11, C18orf54, NRM, RIBC1, ELOVL6, EPHX3, ADAMTS12, CORO6, B4GALT6, CACNA1E, PRIM1, ECT2L, HSD17B7, PFN2, FAM13C, KITLG, SNPH, KCNK5, ITM2C, SMAD3, DZIP1, SWSAP1, SCN1B, ZNF547, PHLDB2, MNS1, TBPL2, LEP, H2BC26, PRAP1, NDUFAF8, DNAH10, PCLAF, SBSPON, PYCR1, AMY2A, PPP1R9A, GPR75-ASB3, GDF11, BMP7, CRADD, NR1I3, NPIPB7, CFAP126, DMC1, NCAPG, CLEC11A, RFESD, MYH11, H3C10, NTSR1, BPIFB2, HOXB2, PPP1R14C, JMJD7, COL17A1, GSDMB, HTR7, SH2D7, ATOH8, ALPK2, ZNF835, PROSER2, RAB44, CACNB4, PRX, ABCA12, RAB37, KHK, PODXL, C1orf35, KCNMB3, UPK3BL1, ARVCF, RASD1, MMP10, GCSAM, GLI4, TCN1, PPP1R1B, CHRNA5, ARHGEF37, SLC4A4, FAAP24, IFT81, CAVIN2, H2AC7, EIF1AY, CERS4, BYSL, NHLH2, FLT3LG, TSPAN8, BMP3, CNR2, ZNF625, HERC5, DAPK2, NPIPB9, SAMD9, ZNF85, HYAL3, FGF11, ANKS1B, DXO, DOK4, RNLS, P2RY10, NPIPB15, RAB23, ACKR2, MYBPH, SOCS2, ZNF507, NHLH1, CELSR2, CCDC62, IL33, ZSWIM9, SMIM10, KCTD15, RHPN2, SLC25A34, MYLK4, TRIM39-RPP21, SMPD3, ZMYND10, MCEE, RAB15, SLC24A3, SEMA6A, SELENOP, EEF1AKMT2, LRR1, SYNM, TMSB4Y, ADAMTS4, SNTN, CDC34, RNF152, TRIM6, NTAQ1, C9orf152, IGLL5, B3GALT1, RAB39B, SLC26A8, TSPAN18, SLCO4C1, HMCN1, CRPPA, FOXH1, ZNF90, PHYHIPL, TBC1D3K, PLA1A, SLC7A2, HOXB4, PAFAH1B3, NEURL1B, ADGRL2, GNAT2, P2RX5, HRH4, NPY1R, KDM8, BIRC7, ZNF630, GNG4, ZNF433, PPAN, SENP8, TMEM200B, CDK5RAP1, QRICH2, SLC6A16, CREB3L3, PDLIM4, MAP6, HAUS5, CCDC157, IRX5, SHROOM2, PLEKHH1, ALS2CL, DENND6B, PLAAT5, UNC79, CFAP90, PTPRT, H4C1, BNC2, AFF3, CCM2L, BCAS4, FOXP2, PYCR3, HEPN1, H2BC3, PARVA, DEFA1, PRDM5, CAPNS2, UBE2C, MCF2L, GNAL, AS3MT, DCLK2, SPC25, LCE3D, FUT1, MSS51, EML5, MTBP, HECW2, MGAT4C, TENM1, HSD17B8, DEPTOR, EBI3, FFAR1, RAB25, ADH1C, ADGRG5, LHFPL6, ZNF444, AVIL, CROCC2, FOXM1, GCSAML, ADCY6, MARCHF3, CCDC102B, C6orf136, ZBTB8B, TLR3, OSBPL6, TEX9, COQ6, SH2D4B, MICALL2, CDK5R1, FBXO27, DDAH1, NKAPL, MAP3K19, L3HYPDH, EME1, CDH3, HBA2, ZC4H2, MED12L, PLEKHG4, MPDZ, SLC18A2, MARVELD3, MS4A2, ZFP69B, SEMA7A, CFAP53, TMEM128, TRPM6, CAVIN3, ST18, BSPRY, SIX1, CFAP418, SCML4, SFTPB, FAM174B, SEC14L6, ATP13A4, MSC, PPP2R2B, CCNI2, CLXN, SPDYA, DEGS2, TSGA10, HIKESHI, FFAR3, LETM2, ANKS3, CYP4B1, KRABD4, STOX2, PPFIA4, SEC61A2, TPSAB1, GPRASP1, SLC37A4, IL1B, GNAO1, TKTL1, SCGB3A1, SYP, ATP7B, CYP2F1, DORIP1, ITLN1, LDLRAD2, XCR1, ADORA3, ZEB1, ZNF677, HORMAD1, PLXNA4, GFAP, FZD3, CLVS1, SRCIN1, PXYLP1, N4BP3, TBC1D3, DNAI7, PRSS54, PYGM, XKR4, NUDT6, TBC1D3H, CHRNA10, SLC22A1, FAM187A, CPLX2, BCO2, SMIM11, DPM3, ADGRL1, PRR22, RCVRN, MAGI2, SCN5A, SPATC1L, GRHL2, TMEM223, GABRG3, PTCHD4, MORN4, ENPP1, PIP5K1B, E2F7, PLCE1, DRC2, ZNF709, FKBP14, SAA2, ST8SIA5, CAPN14, CCNF, CNRIP1, ZNHIT3, PCDHGB5, MAP2, GSE1, TBC1D3E, TMEM184A, CHAF1B, ZNF429, FOXP3, GGT5, CES3, SPATA33, CHRNA7, ENO2, PRB4, LGALS12, PEMT, GSTM2, PIMREG, SLIT1, EPB41L4B, NDC80, SHANK2, MUC6, KATNAL2, PDF, C19orf33, LIPG, CCDC138, TOX2, FCER2, ZNF395, ICAM5, OLIG2, GNAI1, LCTL, SPRY2, SERPINF2, TRDMT1, EVC2, KYAT1, GSTO2, VSTM2L, ABCD4, ZNF66, GLMN, SEZ6, CIBAR2, HSD17B2, DRC3
Column: 13059_2020_2033_MOESM3_ESM.txt--BPIFA1
Caption: are linked to each microbe (Fig. 5a, for a complete list, see Additional file **3**)  Additional file 3:Table S2. Gene-microbe links. A tab-delimited text file showing all genes-microbe pairs and the confidence of their link

Paper: PMC7310008
